Gene lists read by software from the paper's tables and supplementary files (Rummagene). Names were converted to human gene symbols, whatever the organism studied; row order is not kept.

Genes (30): ABTB1 ACP5 ACSL4 ACTR3 ADAM19 ADAM23 ADAM8 ADORA3 ADRM1 AICDA AIF1 AKNA AKR7A3 AKT3 ANLN APOBEC3H ASB2 ATP5PO ATP6V1A B3GAT1 BANK1 BATF BMI1 BST2 BTN2A2 C1QC CBX6 CCL19 CCL24 SMCO4
Column: CAM4-11-676-s002.xlsx-Table_S5-Unnamed_1
Caption: including age, sex, stage, ICI treatment information, and so on are illustrated in Table **S1**  Table S1‐S8  Click here for additional data file

Genes (30): ADAMTS3 AHNAK AHSA1 AMPD2 ANXA5 ARHGAP10 ARHGAP25 ATP2B4 AXL B4GALNT4 BCL6 BRIP1 BTLA BTN3A2 C1QB C1orf54 CALD1 CASP3 CBX1 CCDC88A CCL1 CCNA2 CCR5 CD101 CD22 CD34 CFD CLTB DAB2 DYNLL1
Column: CAM4-11-676-s002.xlsx-Table_S5-Unnamed_2
Caption: including age, sex, stage, ICI treatment information, and so on are illustrated in Table **S1**  Table S1‐S8  Click here for additional data file

Genes (29): ADCYAP1 AIM2 ARG1 ARPC2 ATP10D BCL2L11 BUB1B C1GALT1C1 C2CD4A CAMP CARD8 CCL11 CCL13 CCL14 CCL21 CCR2 CCR7 CD151 CD72 CDH2 CDKN3 CHST11 CNOT10 CREB3 CYBB DDX17 DNAJC15 GNLY IL10RA
Column: CAM4-11-676-s002.xlsx-Table_S5-Unnamed_3
Caption: including age, sex, stage, ICI treatment information, and so on are illustrated in Table **S1**  Table S1‐S8  Click here for additional data file

Genes (30): ARHGAP15 ATP6V1B2 BIN2 BIRC3 C2CD4B CCL17 CCL18 CCL26 CCL3L1 CCT5 CD180 CD200 CD300A CD48 CLCN5 COL4A1 COPB2 CRTAM CSF1 CSRP2 CTLA4 EGR1 ENSA ETS1 GLS2 HDGFL2 HIGD1A KIR2DL1 KLRB1 KNL1
Column: CAM4-11-676-s002.xlsx-Table_S5-Unnamed_4
Caption: including age, sex, stage, ICI treatment information, and so on are illustrated in Table **S1**  Table S1‐S8  Click here for additional data file

Genes (31): ATP8B4 BASP1 C1orf162 C3AR1 CA2 CCL22 CCL3L3 CCNB1 CCT6B CD163 CD2 CD209 CD52 CD80 CD83 CYLD CYTH1 DAPK1 DARS1 DPYD ENPP1 EPX FOXN3 FOXP3 FPR1 GPRC5C IDH3A KIR2DL3 KRT86 LAT2 NIBAN3
Column: CAM4-11-676-s002.xlsx-Table_S5-Unnamed_5
Caption: including age, sex, stage, ICI treatment information, and so on are illustrated in Table **S1**  Table S1‐S8  Click here for additional data file

Genes (31): CAPS CCL3 CCL4 CCNB2 CD27 CD300E CD300LB CD300LF CD33 CD53 CD84 CETN3 CHN1 DLC1 DPEP2 DRC2 EXOSC9 FASLG FBXO16 FCER1A FCRL1 FNDC3B FPR2 GADD45B GRIN1 IL3RA KIR3DL1 LILRA2 MCEMP1 MLST8 PRCP
Column: CAM4-11-676-s002.xlsx-Table_S5-Unnamed_6
Caption: including age, sex, stage, ICI treatment information, and so on are illustrated in Table **S1**  Table S1‐S8  Click here for additional data file

Genes (31): ADA2 C5AR2 CASQ1 CCL5 CCNE2 CD244 CD37 CD6 CD86 CDK5R1 CEACAM3 CNR1 CSE1L DAZAP2 DNAJC12 EPHA4 EZH2 F2R FCRL2 FCRL4 GEM GRB2 GRP HFE HLA-E KIR3DL2 KIT MAGED1 MYL6B SELL SSB
Column: CAM4-11-676-s002.xlsx-Table_S5-Unnamed_7
Caption: including age, sex, stage, ICI treatment information, and so on are illustrated in Table **S1**  Table S1‐S8  Click here for additional data file

Genes (31): CCL7 CD38 CD55 CD68 CEP55 CHRM3 CLC CLEC10A CLEC1A CNR2 DUSP6 EIF2S1 EIF4A1 F8 FCRL3 FGF2 FYN GDE1 HIVEP1 IL1RN IL33R ITGAM KIR2DS4 KLRC1 KLRG1 MAEA MYC NUCB2 SLAMF6 TAX1BP3 TPMT
Column: CAM4-11-676-s002.xlsx-Table_S5-Unnamed_8
Caption: including age, sex, stage, ICI treatment information, and so on are illustrated in Table **S1**  Table S1‐S8  Click here for additional data file

Genes (29): CCR1 CD7 CFLAR CKAP2L CLEC17A CLEC4A CLEC4C CMA1 CPM DOC2B EIF4G2 FCRL5 GABARAPL1 GAL GATA3 GPR18 HIVEP2 IFT74 IL6R IL9R INPP5F ITGAX KLHL21 LILRB5 MICB OFD1 PROK2 RUNX2 SLAMF7
Column: CAM4-11-676-s002.xlsx-Table_S5-Unnamed_9
Caption: including age, sex, stage, ICI treatment information, and so on are illustrated in Table **S1**  Table S1‐S8  Click here for additional data file

Genes (28): CCR3 CD96 CLEC5A CLEC9A CMKLR1 CPA3 CSF1R CSF3R DLGAP5 EMP3 F12 FCRLA GEMIN6 GNAI1 GPR183 IL4R IPCEF1 KLF5 KRT80 LPL LST1 MADCAM1 MBP NCR1 OGT PDCD1 SEC14L1 SORL1
Column: CAM4-11-676-s002.xlsx-Table_S5-Unnamed_10
Caption: including age, sex, stage, ICI treatment information, and so on are illustrated in Table **S1**  Table S1‐S8  Click here for additional data file

Genes (25): CCR4 CD14 CLIC2 CTSG DAPP1 DTL ENG FCER1G FCN1 FURIN GPT2 HDAC9 HTR2B KLF10 KLRK1 LPXN MAPK4 MPL MSRB1 MYH10 NDUFB9 NFATC2IP PDIA4 PRNP SOX5
Column: CAM4-11-676-s002.xlsx-Table_S5-Unnamed_11
Caption: including age, sex, stage, ICI treatment information, and so on are illustrated in Table **S1**  Table S1‐S8  Click here for additional data file

Genes (27): CCR8 CSF2RA DUSP14 E2F8 EBI3 FCAR FCGR2A FCMR FTL FUT4 GPR25 HLA-DOB LAMP3 MAL MMD MSC NCF2 NOTCH3 NUP205 PCLAF PHRF1 RNASE2 SERTAD2 SLC25A37 STAT5A TNFRSF11A WHRN
Column: CAM4-11-676-s002.xlsx-Table_S5-Unnamed_12
Caption: including age, sex, stage, ICI treatment information, and so on are illustrated in Table **S1**  Table S1‐S8  Click here for additional data file

Genes (26): CD163L1 CD1A CYRIA DRAM1 ECT2 EGR3 FCGR2B GABARAP GPR84 HLA-DQA1 IGF1 IL17A MALT1 MND1 NRP2 PIK3CG PLAU PORCN PYHIN1 RCSD1 RIPOR2 RNASE3 SHCBP1 SIRPA STAT5B TNFSF14
Column: CAM4-11-676-s002.xlsx-Table_S5-Unnamed_13
Caption: including age, sex, stage, ICI treatment information, and so on are illustrated in Table **S1**  Table S1‐S8  Click here for additional data file

Genes (25): ADGRE1 CD1B EFNA5 ESCO2 FCGR1A FCGR3B GIMAP4 HAVCR2 HIF1A HVCN1 IL17C IL34 MPZL1 NXN OSBPL1A PILRA PLCB2 PQBP1 RCAN2 RYR1 S100A4 SPCS3 TLR9 TREML4 XRCC6
Column: CAM4-11-676-s002.xlsx-Table_S5-Unnamed_14
Caption: including age, sex, stage, ICI treatment information, and so on are illustrated in Table **S1**  Table S1‐S8  Click here for additional data file

Genes (24): CD1C CR2 EXO1 FCGR2C FGF7 FN1 FST ICAM1 IL17F L1CAM LITAF MAP4K1 MRPS16 OPTN PDE4B PLCG2 PSMC4 RAB38 RGS1 RUBCN SELE SIGLEC8 TMED2 VNN2
Column: CAM4-11-676-s002.xlsx-Table_S5-Unnamed_15
Caption: including age, sex, stage, ICI treatment information, and so on are illustrated in Table **S1**  Table S1‐S8  Click here for additional data file

Genes (23): CD1D EXOC6 FCER2 FCGR3A FGL2 FSTL1 HDC ICAM3 IL17RC LILRA1 NCF1 NCOA4 PAX5 PCNA PHLDA1 PLCL2 RDX SELP SIGLEC7 SLAMF1 TEX264 TMX1 XPO6
Column: CAM4-11-676-s002.xlsx-Table_S5-Unnamed_16
Caption: including age, sex, stage, ICI treatment information, and so on are illustrated in Table **S1**  Table S1‐S8  Click here for additional data file

Genes (21): CD1E CD274 FBXO5 FCRL6 FPR3 HCAR3 HEY1 IGSF6 IL17RE LILRA5 OLR1 PLA2G4A PNRC1 PTRH2 RRAGD SFRP1 SIGLEC9 SLFN11 TNFRSF17 UGCG UPP1
Column: CAM4-11-676-s002.xlsx-Table_S5-Unnamed_17
Caption: including age, sex, stage, ICI treatment information, and so on are illustrated in Table **S1**  Table S1‐S8  Click here for additional data file

Genes (20): CD247 FGR FIGNL1 GM2A GPX3 IL12A IL23A KRT1 LRP1 P2RY10 PECAM1 RAB1A RAB27B RFC5 SIT1 SMAD4 TACSTD2 TRAF3IP3 ZDHHC17 ZEB2
Column: CAM4-11-676-s002.xlsx-Table_S5-Unnamed_18
Caption: including age, sex, stage, ICI treatment information, and so on are illustrated in Table **S1**  Table S1‐S8  Click here for additional data file

Genes (17): ADGRG5 CD28 CR1 GPNMB HELLS HLA-DQA2 IL7R ILDR1 LXN MS4A7 PNOC RBMS3 RHOA SPC25 SPOCK2 TGM2 TIGIT
Column: CAM4-11-676-s002.xlsx-Table_S5-Unnamed_19
Caption: including age, sex, stage, ICI treatment information, and so on are illustrated in Table **S1**  Table S1‐S8  Click here for additional data file

Genes (17): CD3D CD40 GZMH HCK HMMR INHBA IRF1 LONRF3 MEIS2 MS4A8 RNF125 SAT1 SP100 TIMD4 TIMM13 TLR10 TRIB2
Column: CAM4-11-676-s002.xlsx-Table_S5-Unnamed_20
Caption: including age, sex, stage, ICI treatment information, and so on are illustrated in Table **S1**  Table S1‐S8  Click here for additional data file

Genes (17): CD3E DCSTAMP HAPLN3 HK3 IARS1 ITGA4 LGMN LTK MS4A2 SDCBP SIGLEC10 SPN STAP1 TIMM8B TLR2 TREM1 TXK
Column: CAM4-11-676-s002.xlsx-Table_S5-Unnamed_21
Caption: including age, sex, stage, ICI treatment information, and so on are illustrated in Table **S1**  Table S1‐S8  Click here for additional data file

Genes (15): CD3G CD44 HLA-DMB ITGAM KIF11 LIPA MOCOS MS4A3 NGFR SKAP1 SRGN TAGAP TK1 TLR7 TREML1
Column: CAM4-11-676-s002.xlsx-Table_S5-Unnamed_22
Caption: including age, sex, stage, ICI treatment information, and so on are illustrated in Table **S1**  Table S1‐S8  Click here for additional data file

Genes (13): CD69 HLA-DPA1 ITGAX KIF18A MARCO NLRP3 PDGFRL SH2D6 SMAD2 TEK TLR8 TUBB TXNIP
Column: CAM4-11-676-s002.xlsx-Table_S5-Unnamed_23
Caption: including age, sex, stage, ICI treatment information, and so on are illustrated in Table **S1**  Table S1‐S8  Click here for additional data file

Genes (14): CD8A HLA-DPB1 ITGB2 KIF20A MMP12 MT-CO2 NTRK1 PDPN TMBIM6 TMPRSS3 TNIP2 TRAF1 TXNDC17 ZCCHC2
Column: CAM4-11-676-s002.xlsx-Table_S5-Unnamed_24
Caption: including age, sex, stage, ICI treatment information, and so on are illustrated in Table **S1**  Table S1‐S8  Click here for additional data file

Genes (12): CR2 CXCR1 IFI16 ITGB4 KNTC1 MNDA PLAT PRKAR2B TRAF3IP2 UBASH3A UBE2D3 WIPF1
Column: CAM4-11-676-s002.xlsx-Table_S5-Unnamed_25
Caption: including age, sex, stage, ICI treatment information, and so on are illustrated in Table **S1**  Table S1‐S8  Click here for additional data file

Genes (10): CTR9 CXCR4 IKZF2 ITGB7 MAD2L1 MRC1 PTGS1 SIGLEC1 TGFB1 YBX2
Column: CAM4-11-676-s002.xlsx-Table_S5-Unnamed_26
Caption: including age, sex, stage, ICI treatment information, and so on are illustrated in Table **S1**  Table S1‐S8  Click here for additional data file

Genes (8): CXCR5 EBP IL15 LTA MASTL MS4A6A PTGS2 SIGLEC5
Column: CAM4-11-676-s002.xlsx-Table_S5-Unnamed_27
Caption: including age, sex, stage, ICI treatment information, and so on are illustrated in Table **S1**  Table S1‐S8  Click here for additional data file

Genes (8): CXCR6 IL2RB LTB MTHFD2 NPL RGS16 SLAMF9 SUPT20H
Column: CAM4-11-676-s002.xlsx-Table_S5-Unnamed_28
Caption: including age, sex, stage, ICI treatment information, and so on are illustrated in Table **S1**  Table S1‐S8  Click here for additional data file

Genes (8): FGFBP2 JAKMIP1 METRNL NCAPG2 PLA2G7 SCG2 STAB1 TMEM255B
Column: CAM4-11-676-s002.xlsx-Table_S5-Unnamed_29
Caption: including age, sex, stage, ICI treatment information, and so on are illustrated in Table **S1**  Table S1‐S8  Click here for additional data file

Genes (8): CAVIN2 FCER2 FLT3 KLRD1 NCAPH P2RX5 PLEK THBD
Column: CAM4-11-676-s002.xlsx-Table_S5-Unnamed_30
Caption: including age, sex, stage, ICI treatment information, and so on are illustrated in Table **S1**  Table S1‐S8  Click here for additional data file

Genes (8): FCGRT FOSL1 LY96 NEIL3 PTPRC RAB23 SERPINB2 TNFAIP2
Column: CAM4-11-676-s002.xlsx-Table_S5-Unnamed_31
Caption: including age, sex, stage, ICI treatment information, and so on are illustrated in Table **S1**  Table S1‐S8  Click here for additional data file

Genes (8): FERMT3 GRAP2 NFKBIA NUF2 RNASE6 SIGLEC14 SPN TTYH2
Column: CAM4-11-676-s002.xlsx-Table_S5-Unnamed_32
Caption: including age, sex, stage, ICI treatment information, and so on are illustrated in Table **S1**  Table S1‐S8  Click here for additional data file

Genes (8): FLOT1 HLA-DRA PLXNC1 PRC1 SDC2 SIGLEC6 TBX21 UBD
Column: CAM4-11-676-s002.xlsx-Table_S5-Unnamed_33
Caption: including age, sex, stage, ICI treatment information, and so on are illustrated in Table **S1**  Table S1‐S8  Click here for additional data file

Genes (8): FLT1 HLA-DRB1 PPP4R1 PSAT1 SLAMF8 SLC18A2 TLR6 VCAM1
Column: CAM4-11-676-s002.xlsx-Table_S5-Unnamed_34
Caption: including age, sex, stage, ICI treatment information, and so on are illustrated in Table **S1**  Table S1‐S8  Click here for additional data file

Genes (7): GIMAP7 HLA-DRB5 PTPN22 RTKN2 SLC15A3 SLC24A3 TNFRSF1A
Column: CAM4-11-676-s002.xlsx-Table_S5-Unnamed_35
Caption: including age, sex, stage, ICI treatment information, and so on are illustrated in Table **S1**  Table S1‐S8  Click here for additional data file

Genes (6): GLI4 HRH2 RGS18 SLC38A6 TAL1 TNFRSF9
Column: CAM4-11-676-s002.xlsx-Table_S5-Unnamed_36
Caption: including age, sex, stage, ICI treatment information, and so on are illustrated in Table **S1**  Table S1‐S8  Click here for additional data file

Genes (6): GNA15 IFNG SETD7 SLC7A7 TARP TRAT1
Column: CAM4-11-676-s002.xlsx-Table_S5-Unnamed_37
Caption: including age, sex, stage, ICI treatment information, and so on are illustrated in Table **S1**  Table S1‐S8  Click here for additional data file

Genes (5): GPR34 IL10 SH2D1B SPP1 TIE1
Column: CAM4-11-676-s002.xlsx-Table_S5-Unnamed_38
Caption: including age, sex, stage, ICI treatment information, and so on are illustrated in Table **S1**  Table S1‐S8  Click here for additional data file

Genes (5): GPSM3 IL12B SLA2 TFEC TIMP1
Column: CAM4-11-676-s002.xlsx-Table_S5-Unnamed_39
Caption: including age, sex, stage, ICI treatment information, and so on are illustrated in Table **S1**  Table S1‐S8  Click here for additional data file

Genes (5): IDO1 IL12RB2 TLR5 TNFSF8 TSPAN4
Column: CAM4-11-676-s002.xlsx-Table_S5-Unnamed_41
Caption: including age, sex, stage, ICI treatment information, and so on are illustrated in Table **S1**  Table S1‐S8  Click here for additional data file

Genes (5): IKZF1 IL18R1 TREM2 TYROBP VAT1
Column: CAM4-11-676-s002.xlsx-Table_S5-Unnamed_42
Caption: including age, sex, stage, ICI treatment information, and so on are illustrated in Table **S1**  Table S1‐S8  Click here for additional data file

Genes (14): CCL19 CD1C CD274 CSF1R DCN GBP1 GPR146 GZMA HLA-E IFNG IRF4 LCP2 MX1 SH2D1A
Column: CAM4-11-676-s002.xlsx-Table_S6-Unnamed_1
Caption: including age, sex, stage, ICI treatment information, and so on are illustrated in Table **S1**  Table S1‐S8  Click here for additional data file

Genes (14): CCL21 CD2 CD276 CD79A FDCSP HLA-DPA1 IFI16 LSP1 PAPPA PRF1 SELP TIGIT TNFAIP3 TNFSF10
Column: CAM4-11-676-s002.xlsx-Table_S6-Unnamed_2
Caption: including age, sex, stage, ICI treatment information, and so on are illustrated in Table **S1**  Table S1‐S8  Click here for additional data file

Genes (13): AHR CCL5 CD3E CXCL13 CXCL9 FYB1 HCLS1 HLA-DPB1 IFI30 POU2AF1 PTPRCAP RSAD2 SFRP4
Column: CAM4-11-676-s002.xlsx-Table_S6-Unnamed_3
Caption: including age, sex, stage, ICI treatment information, and so on are illustrated in Table **S1**  Table S1‐S8  Click here for additional data file

Genes (12): CD27 CD3D CD4 CXCL10 CXCL11 IFIT1 IFNG INPP5D LAX1 PLEK THBS2 TNFRSF17
Column: CAM4-11-676-s002.xlsx-Table_S6-Unnamed_4
Caption: including age, sex, stage, ICI treatment information, and so on are illustrated in Table **S1**  Table S1‐S8  Click here for additional data file

Genes (12): CCL8 CD3G CD8A CXCL11 HCK HLA-DQB1 IFIT3 IRF1 LAX1 LY86 PIK3CD SPIB
Column: CAM4-11-676-s002.xlsx-Table_S6-Unnamed_5
Caption: including age, sex, stage, ICI treatment information, and so on are illustrated in Table **S1**  Table S1‐S8  Click here for additional data file

Genes (12): CD48 CD6 CKAP2 CMKLR1 CXCL10 CXCL13 CXCL14 IFIT2 IL10RA LST1 SLAMF1 STAT1
Column: CAM4-11-676-s002.xlsx-Table_S6-Unnamed_6
Caption: including age, sex, stage, ICI treatment information, and so on are illustrated in Table **S1**  Table S1‐S8  Click here for additional data file

Genes (10): CCL21 CD7 CXCL9 FOXF1 HLA-DMA IRF7 LILRB1 MFNG TAP1 TCL1A
Column: CAM4-11-676-s002.xlsx-Table_S6-Unnamed_7
Caption: including age, sex, stage, ICI treatment information, and so on are illustrated in Table **S1**  Table S1‐S8  Click here for additional data file

Genes (10): CCL19 CCL2 CD37 CD8A COL10A1 CXCR6 DDX4 EVI2A NCKAP1L TAP2
Column: CAM4-11-676-s002.xlsx-Table_S6-Unnamed_8
Caption: including age, sex, stage, ICI treatment information, and so on are illustrated in Table **S1**  Table S1‐S8  Click here for additional data file

Genes (10): ACTG2 CCL3 CCL7 CD8B GMFG HLA-DRA IDO1 LAIR1 MX2 PSMB9
Column: CAM4-11-676-s002.xlsx-Table_S6-Unnamed_9
Caption: including age, sex, stage, ICI treatment information, and so on are illustrated in Table **S1**  Table S1‐S8  Click here for additional data file

Genes (11): APBB1IP CCL18 CD19 CYBB IL15RA ISG20 LAG3 LCK NCF2 SELL XCL1
Column: CAM4-11-676-s002.xlsx-Table_S6-Unnamed_10
Caption: including age, sex, stage, ICI treatment information, and so on are illustrated in Table **S1**  Table S1‐S8  Click here for additional data file

Genes (10): CCL5 CYBB FGL2 GZMA HLA-DMB JCHAIN NKG7 SH2D1A SIT1 XCL2
Column: CAM4-11-676-s002.xlsx-Table_S6-Unnamed_11
Caption: including age, sex, stage, ICI treatment information, and so on are illustrated in Table **S1**  Table S1‐S8  Click here for additional data file

Genes (9): ARHGAP25 CCR4 DOCK2 GZMB HSH2D NKG7 PDCD1LG2 PTPRC SULF1
Column: CAM4-11-676-s002.xlsx-Table_S6-Unnamed_12
Caption: including age, sex, stage, ICI treatment information, and so on are illustrated in Table **S1**  Table S1‐S8  Click here for additional data file

Genes (10): ALOX5AP CXCL10 CXCR5 FAM20B IL7R ITK KLRD1 LCK MSR1 PSMB10
Column: CAM4-11-676-s002.xlsx-Table_S6-Unnamed_13
Caption: including age, sex, stage, ICI treatment information, and so on are illustrated in Table **S1**  Table S1‐S8  Click here for additional data file

Genes (9): C3AR1 CXCL9 CXCR3 HLA-DQA1 IL10RA KLRC1 LAPTM5 LAT2 PTPRC
Column: CAM4-11-676-s002.xlsx-Table_S6-Unnamed_14
Caption: including age, sex, stage, ICI treatment information, and so on are illustrated in Table **S1**  Table S1‐S8  Click here for additional data file

Genes (10): ACKR1 CD53 FAP HLA-DRB1 KIR2DL4 NTN3 SASH3 SRGN TBX21 ZAP70
Column: CAM4-11-676-s002.xlsx-Table_S6-Unnamed_15
Caption: including age, sex, stage, ICI treatment information, and so on are illustrated in Table **S1**  Table S1‐S8  Click here for additional data file

Genes (8): CD24 CRTAM EVI2B HLA-DRB1 HLA-E IL7R PTGIS PTPRCAP
Column: CAM4-11-676-s002.xlsx-Table_S6-Unnamed_16
Caption: including age, sex, stage, ICI treatment information, and so on are illustrated in Table **S1**  Table S1‐S8  Click here for additional data file

Genes (8): CD38 CD74 CSF2RB IL21R ITGBL1 SLA STAT1 TIMD4
Column: CAM4-11-676-s002.xlsx-Table_S6-Unnamed_17
Caption: including age, sex, stage, ICI treatment information, and so on are illustrated in Table **S1**  Table S1‐S8  Click here for additional data file

Genes (7): BGN CD3E IL22RA2 ITGB2 PTPRC SIRPG TIGIT
Column: CAM4-11-676-s002.xlsx-Table_S6-Unnamed_18
Caption: including age, sex, stage, ICI treatment information, and so on are illustrated in Table **S1**  Table S1‐S8  Click here for additional data file

Genes (5): CXCL12 GIMAP4 GZMA HLA-DQA1 SLA2
Column: CAM4-11-676-s002.xlsx-Table_S6-Unnamed_19
Caption: including age, sex, stage, ICI treatment information, and so on are illustrated in Table **S1**  Table S1‐S8  Click here for additional data file

Paper: PMC8817076
